Paper: PMC11483602 (part 3 of 3)
Source: Rummagene, which extracts columns of genes from supplementary tables. Genes are given as human symbols even where the study used another organism, and not in the table's order.

Column: CTM2-14-e70061-s001.xlsx-Sheet1-Unnamed_26
Genes (7): IFITM3, ADAR, PSMA7, BTG2, PGLYRP1, NDUFA6, ERO1A

Column: CTM2-14-e70061-s001.xlsx-Sheet1-Unnamed_27
Genes (7): KDM3A, TSC22D2, NDUFAB1, DDX60, ISG20, VAV2, HLA-DRB1

Column: CTM2-14-e70061-s001.xlsx-Sheet1-Unnamed_28
Genes (7): LGALS3BP, RIPOR2, S100A4, SUB1, CCNG2, COX8A, GBP2

Column: CTM2-14-e70061-s001.xlsx-Sheet1-Unnamed_29
Genes (7): ARPC4, STAT4, IRF1, ACO2, MSX1, GBP4, LDHA

Column: CTM2-14-e70061-s001.xlsx-Sheet1-Unnamed_30
Genes (7): ATP5MC1, CTSW, IRF8, VTN, RGPD5, GYS1, PLSCR1

Column: CTM2-14-e70061-s001.xlsx-Sheet1-Unnamed_31
Genes (6): TIMP1, NEU1, GAPDH, CYC1, PSMB9, SUMO2

Column: CTM2-14-e70061-s001.xlsx-Sheet1-Unnamed_32
Genes (7): TAP1, IFRD1, PML, NDUFB6, APOH, BHLHE40, HERC6

Column: CTM2-14-e70061-s001.xlsx-Sheet1-Unnamed_33
Genes (7): SAMD9, GZMB, ATP5F1E, PRG2, ANGPTL4, PDE4B, IFIH1

Column: CTM2-14-e70061-s001.xlsx-Sheet1-Unnamed_34
Genes (7): PLAAT4, NR4A1, CMPK2, JUN, UBE2L6, JAG2, COX5A

Column: CTM2-14-e70061-s001.xlsx-Sheet1-Unnamed_35
Genes (6): CAP1, LUM, SERPINE1, UQCRC2, IFITM3, IFI27

Column: CTM2-14-e70061-s001.xlsx-Sheet1-Unnamed_36
Genes (6): UCP2, COX6A1, RTP4, LOX, CXCL6, ADAR

Column: CTM2-14-e70061-s001.xlsx-Sheet1-Unnamed_37
Genes (5): PPIB, GCK, LY6E, STAT2, ATP5F1D

Column: CTM2-14-e70061-s001.xlsx-Sheet1-Unnamed_38
Genes (5): STAT2, RAN, PPFIA4, COX6C, SAMD9L

Column: CTM2-14-e70061-s001.xlsx-Sheet1-Unnamed_39
Genes (5): MAFF, LY6E, CXCL9, ATP5PF, CHCHD2

Column: CTM2-14-e70061-s001.xlsx-Sheet1-Unnamed_40
Genes (5): IFITM2, DDIT4, IL10RA, NDUFB3, PARK7

Column: CTM2-14-e70061-s001.xlsx-Sheet1-Unnamed_41
Genes (5): HCST, IDH3B, SLC2A3, PLA2G4A, HELZ2

Column: CTM2-14-e70061-s001.xlsx-Sheet1-Unnamed_42
Genes (5): IGFBP3, OGDH, TRIM21, GABARAP, CXCL11

Column: CTM2-14-e70061-s001.xlsx-Sheet1-Unnamed_43
Genes (5): NFIL3, NDUFB8, HLA-DRA, USP18, TRIM21

Column: CTM2-14-e70061-s001.xlsx-Sheet1-Unnamed_44
Genes (5): FOS, PTGS2, SOD1, SURF1, PARP14

Column: CTM2-14-e70061-s001.xlsx-Sheet1-Unnamed_45
Genes (5): TRIM26, RBPJ, COX6B1, EPSTI1, CAPZB

Column: CTM2-14-e70061-s001.xlsx-Sheet1-Unnamed_46
Genes (5): NDUFB5, PARP12, C1S, HK1, S100A4

Column: CTM2-14-e70061-s001.xlsx-Sheet1-Unnamed_47
Genes (5): RNASEK, RIGI, CITED2, COXFA4, NMI

Column: CTM2-14-e70061-s001.xlsx-Sheet1-Unnamed_48
Genes (5): NDUFB1, IL15, ISG20, RNF31, PPP1CA

Column: CTM2-14-e70061-s001.xlsx-Sheet1-Unnamed_49
Genes (5): NLRC5, HLA-C, GALK1, PKM, COX4I1

Column: CTM2-14-e70061-s001.xlsx-Sheet1-Unnamed_50
Genes (5): NMI, CASP1, COX7C, WSB1, IFI16

Column: CTM2-14-e70061-s001.xlsx-Sheet1-Unnamed_51
Genes (5): PYGM, ACTR3, IDO1, UQCRFS1, TRIM14

Column: CTM2-14-e70061-s001.xlsx-Sheet1-Unnamed_52
Genes (5): PSMB10, SDHC, TDRD7, ITM2A, STC1

Column: CTM2-14-e70061-s001.xlsx-Sheet1-Unnamed_53
Genes (5): ZNF292, ATP6V1F, SLC25A5, DHX58, CXCL11

Column: CTM2-14-e70061-s001.xlsx-Sheet1-Unnamed_54
Genes (5): BTG1, PGAM1, ITGB7, PARP9, COX7A2

Column: CTM2-14-e70061-s001.xlsx-Sheet1-Unnamed_55
Genes (5): ANXA6, PLIN2, SAMHD1, SUCLG1, PNPT1

Column: CTM2-14-e70061-s001.xlsx-Sheet1-Unnamed_56
Genes (5): HERC6, CSRP2, NDUFS6, CD27, TRIM25

Column: CTM2-14-e70061-s001.xlsx-Sheet1-Unnamed_57
Genes (5): NDUFA7, CMPK2, ATP5F1B, VLDLR, PSME1

Column: CTM2-14-e70061-s001.xlsx-Sheet1-Unnamed_58
Genes (5): SAMD9L, JMJD6, WARS1, FH, LYST

Column: CTM2-14-e70061-s001.xlsx-Sheet1-Unnamed_59
Genes (5): RTP4, PSMB10, EXT1, EPSTI1, NDUFV2

Column: CTM2-14-e70061-s001.xlsx-Sheet1-Unnamed_60
Genes (5): OXA1L, PTPN2, F3, UBA7, MIF

Column: CTM2-14-e70061-s001.xlsx-Sheet1-Unnamed_61
Genes (5): PSME2, PDK3, NDUFC1, PARP14, LY6E

Column: CTM2-14-e70061-s001.xlsx-Sheet1-Unnamed_62
Genes (5): TNFAIP2, B2M, ANKZF1, ANKRD10, UQCR11

Column: CTM2-14-e70061-s001.xlsx-Sheet1-Unnamed_63
Genes (5): IFITM2, TRIM5, CTSD, UGP2, NDUFA5

Column: CTM2-14-e70061-s001.xlsx-Sheet1-Unnamed_64
Genes (5): C1S, CS, PLSCR1, UBE2L6, ALDOB

Column: CTM2-14-e70061-s001.xlsx-Sheet1-Unnamed_65
Genes (5): LAP3, ATP6V1G1, EDF1, STC2, SOCS1

Column: CTM2-14-e70061-s001.xlsx-Sheet1-Unnamed_66
Genes (5): LAMP3, CASP1, ATP5PB, NONO, ERRFI1

Column: CTM2-14-e70061-s001.xlsx-Sheet1-Unnamed_67
Genes (5): TIGIT, GBP4, ICAM1, ENO3, HCCS

Column: CTM2-14-e70061-s001.xlsx-Sheet1-Unnamed_68
Genes (5): HADHB, PNRC1, WARS1, FKBP1A, NCOA7

Column: CTM2-14-e70061-s001.xlsx-Sheet1-Unnamed_69
Genes (5): HMOX1, TMEM140, ATP5PD, IL2RB, PSME1

Column: CTM2-14-e70061-s001.xlsx-Sheet1-Unnamed_70
Genes (5): ISG20, CD74, PDHA1, PGF, HMGN1

Column: CTM2-14-e70061-s001.xlsx-Sheet1-Unnamed_71
Genes (5): GMPR, GAPDHS, NDUFA8, IRF2, ATP5MG

Column: CTM2-14-e70061-s001.xlsx-Sheet1-Unnamed_72
Genes (5): GZMH, TRIM14, PSMA3, CHST2, DLD

Column: CTM2-14-e70061-s001.xlsx-Sheet1-Unnamed_73
Genes (5): TMEM45A, FCGR1A, STAT1, OPA1, PROCR

Column: CTM2-14-e70061-s001.xlsx-Sheet1-Unnamed_74
Genes (5): IL7, SLC25A11, GPI, MARCHF1, BCAN

Column: CTM2-14-e70061-s001.xlsx-Sheet1-Unnamed_75
Genes (5): LCP2, IFI30, ATP5ME, SOCS3, ATF3

Column: CTM2-14-e70061-s001.xlsx-Sheet1-Unnamed_76
Genes (5): GBP2, JAK2, IRF2, PDHB, CAV1

Column: CTM2-14-e70061-s001.xlsx-Sheet1-Unnamed_77
Genes (5): CSF1, HLA-DMA, AMPD3, ARL6IP5, ATP5MF

Column: CTM2-14-e70061-s001.xlsx-Sheet1-Unnamed_78
Genes (5): NDUFB7, IL15, PARP12, GPC3, CCL4L1

Column: CTM2-14-e70061-s001.xlsx-Sheet1-Unnamed_79
Genes (5): CNP, PRDM1, TNFAIP6, IDH2, NDST1

Column: CTM2-14-e70061-s001.xlsx-Sheet1-Unnamed_80
Genes (5): IRS2, TRIM26, TENT5A, MTX2, OST4

Column: CTM2-14-e70061-s001.xlsx-Sheet1-Unnamed_81
Genes (5): IL4R, VCAM1, PDCD1, VDAC3, SAP30

Column: CTM2-14-e70061-s001.xlsx-Sheet1-Unnamed_82
Genes (5): MDH1, HINT1, GAA, CMTR1, CD274

Column: CTM2-14-e70061-s001.xlsx-Sheet1-Unnamed_83
Genes (5): SDC4, HNRNPF, CD47, CIITA, ATP5MC2

Column: CTM2-14-e70061-s001.xlsx-Sheet1-Unnamed_84
Genes (5): IMMT, NAMPT, GBP5, LPAR6, STBD1

Column: CTM2-14-e70061-s001.xlsx-Sheet1-Unnamed_85
Genes (5): MDH2, MOV10, COX7C, IER3, SELP

Column: CTM2-14-e70061-s001.xlsx-Sheet1-Unnamed_86
Genes (5): SLC25A3, PKLR, ARPC5, GPR18, CASP8

Column: CTM2-14-e70061-s001.xlsx-Sheet1-Unnamed_87
Genes (5): IGFBP1, FPR1, GIMAP4, ATP6V1D, TXNIP

Column: CTM2-14-e70061-s001.xlsx-Sheet1-Unnamed_88
Genes (5): PLAUR, VDAC2, XRCC6, HELZ2, SLC25A28

Column: CTM2-14-e70061-s001.xlsx-Sheet1-Unnamed_89
Genes (5): CYBC1, PSME2, CAVIN3, SELL, ACADM

Column: CTM2-14-e70061-s001.xlsx-Sheet1-Unnamed_90
Genes (5): SERPING1, PRR13, COX7A2L, CCN5, TRAFD1

Column: CTM2-14-e70061-s001.xlsx-Sheet1-Unnamed_91
Genes (5): HLA-DRB5, CCL5, LARGE1, TIMM17A, BATF2

Column: CTM2-14-e70061-s001.xlsx-Sheet1-Unnamed_92
Genes (5): RIPK2, WDR1, RNF31, NOCT, ATP6V1E1

Column: CTM2-14-e70061-s001.xlsx-Sheet1-Unnamed_93
Genes (5): SOD2, CCRL2, NDUFA3, S100A4, ARL6IP1

Column: CTM2-14-e70061-s001.xlsx-Sheet1-Unnamed_94
Genes (5): ISG15, NUB1, SLC25A6, TRIM25, RRAGD

Column: CTM2-14-e70061-s001.xlsx-Sheet1-Unnamed_95
Genes (5): ATP5F1A, OGFR, IDH3G, LAP3, ZFP36

Column: CTM2-14-e70061-s001.xlsx-Sheet1-Unnamed_96
Genes (5): EGFR, ACADVL, EWSR1, MVB12A, PSMA3

Column: CTM2-14-e70061-s001.xlsx-Sheet1-Unnamed_97
Genes (5): ETFA, ELF1, EDN2, RNF213, COPE
